Gene lists read by software from the paper's tables and supplementary files (Rummagene). Names were converted to human gene symbols, whatever the organism studied; row order is not kept.

Genes (7): GAPDH, IL6, CCL2, HPRT1, ICAM1, MT-CO2, TNF
Column: main.nxml--Target_primer
Caption: Germany. Relative mRNA concentrations were calculated using the respective standard curves. Target gene expression (**Table 4**)  Primer sequences used for mRNA quantification in HUVECs following treatment with the α-TTP and γ-TTP monomers in presence or absence of a cytokine mixCCL2COX2GAPDHHPRT1ICAM1IL6TNF

Paper: PMC7677715
